Paper: PMC7076876
Gene lists read by software from the paper's tables and supplementary files (Rummagene). Names were converted to human gene symbols, whatever the organism studied; row order is not kept.

Column: 12906_2020_Article_2822.nxml--Gene
Caption: Ishikawa cells (8.0 × **1**)  PCR conditions, amplicon size for each target gene, and primers used in this studyITGB1ITGB3ITGB5L-selectinLIFE-cadherinβ-actin
Genes (5): SELL, ITGB3, LIF, ITGB1, ITGB5
